Paper: PMC6308885
Source: Rummagene, which extracts columns of genes from supplementary tables. Genes are given as human symbols even where the study used another organism, and not in the table's order.

Column: ECE3-8-12351.nxml--Population
Caption: Species sampling and DNA extraction procedures have been previously described in Bertin et al. (20**1**)  Expected heterozygosity (He) of Carex gayana populations calculated from the five SNP datasets (DS1–5, see Table 2) and from AFLP data, as well as plant species richness at each site. DS1 is the full, original dataset, DS2 and DS3, the two non‐outlier datasets, and DS4 and DS5 the two outlier datasets. Populations with conspicuously low SNP genetic diversity in comparison with their AFLP genetic diversity (see Supporting Information Figure S3) appear in boldDS1S1S5S6S7S8S9S10S11S12S14S15S16S17S18S19S20S21
Genes (9): MRPL58, RPS20, RPS18, RPS17, PSMD1, RPS15, RPS16, RPS5, RPS19
